Paper: PMC12507393
Gene lists read by software from the paper's tables and supplementary files (Rummagene). Names were converted to human gene symbols, whatever the organism studied; row order is not kept.

Column: ACEL-24-e70174-s001.pdf-1-Name
Genes (5): CDKN1A CDKN2A LMNB1 PCNA POT1

Column: ACEL-24-e70174-s001.pdf-2-DNMT3A
Genes (8): ACTA2 COL1A1 COL1A2 COL3A1 DNMT3B FN1 MECP2 TET2

Column: ACEL-24-e70174-s001.pdf-4-Antibody
Genes (8): ACTA2 CDKN2A FN1 GAPDH LMNB1 PCNA POT1 TET2
